Paper: PMC4459447
Source: Rummagene, which extracts columns of genes from supplementary tables. Genes are given as human symbols even where the study used another organism, and not in the table's order.

Column: 12883_2015_304_MOESM1_ESM.docx-0-Unnamed_1
Genes (14): DCDC2 CDC42BPA CNTNAP2 SLC41A1 GRIN2A TBXT STX6 MCCC1 BDNF CTNNA2 TDP2 EIF2AK3 PCDH11X SORL1

Column: 12883_2015_304_MOESM1_ESM.docx-0-2
Genes (15): CMIP CTNNA2 FOXP2 TPH1 RIT2 DCDC2 SNCAIP SREBF1 PARK7 TBXT ATP2C2 DNAAF4 HFE CD2AP MAPT

Column: 12883_2015_304_MOESM1_ESM.docx-0-4
Genes (16): DNAAF4 OXTR ATP2C2 RLN2 RAI1 TBXT KIAA0319L CTNNA2 DCDC2 SORL1 MAP1B SNCA GSK3B CMIP FAM47E TMEM175

Column: 12883_2015_304_MOESM1_ESM.docx-0-6
Genes (13): TMEM106B GRN CYP46A1 SNAP25 SORL1 EXT2 KIAA0319 DRD2 TBXT APOE PSEN2 CLU CR1

Column: 12883_2015_304_MOESM1_ESM.docx-0-8
Genes (13): SORL1 KCNQ3 PICALM TBXT GRN CELF2 SLC6A4 CETP ACE MOBP DPF3 ERBB4 COMT
